Paper: PMC8996791
Source: Rummagene, which extracts columns of genes from supplementary tables. Genes are given as human symbols even where the study used another organism, and not in the table's order.

Column: keab521.nxml--Genes
Caption: future responders. The top differentially expressed genes are presented in Fig. 1B (also see **Table 2**)  Differentially expressed genes in future responders and non-responders before anti-TNF treatmentFOSBEPPK1EGR2BCL6-AS1EGR1IGLV10-54IGKV1D-39PDIA4HSP90B1FAM46CKDM6BFBXO7PSAT1CDC20NDC80CHEK1ITM2CSOGA1TXNDC15IGLV3-1MTCO2P12
Genes (16): CDC20, CHEK1, EGR1, EGR2, EPPK1, FBXO7, FOSB, HSP90B1, ITM2C, KDM6B, MTCL2, NDC80, PDIA4, PSAT1, TENT5C, TXNDC15
